Paper: PMC3682135
Source: Rummagene, which extracts columns of genes from supplementary tables. Genes are given as human symbols even where the study used another organism, and not in the table's order.

Column: npp201338x1.xls-Supp_Table5-Supplementary_Table_5_Proteins_differentially_expressed_in_the_whole_hippocampus_or_the_dentate_gyrus_of_Shn-2_KO_mice
Caption: Click here for additional data file
Genes (93): PGAM1, ATP5F1D, NIPSNAP2, NCS1, GLOD4, DOK7, PGK1, FABP5, YWHAH, GSN, UCHL1, VDAC2, UQCRFS1, PPP3CA, DLD, DNAH7, DBF4, ALDOA, PSMB5, SH3BGRL, PRDX1, PLG, DLAT, PCBP1, MYL6, RPLP0, CORO1A, AK1, CS, HSPA8, ATP5PB, GFAP, ACTR3, NDUFA10, CFL1, NAPA, MDH1, ATP5F1A, GPD1, NDUFS8, HSP90AB1, HNRNPK, HNRNPH1, GSTM5, ALDH2, KLHL10, ETFA, UCHL3, NDUFS1, COX5B, HPCA, UQCRB, YWHAG, HSPD1, CD40, PSMA6, STMN1, SNTG2, INPP1, MED6, GRIA2, SPA17, ATP6V1A, ATP5ME, PVALB, CALB2, HSPE1, SEPTIN5, GON4L, UQCRC1, TXN, PIGQ, VDAC1, STX18, LDHA, ARPC5, HPRT1, GSTM1, BDNF, NAPB, SNCB, PSMB1, AK3, ATP6V1B2, MAPK1, PITPNA, UBB, NR1I4, PEBP1, ACO2, CAPZB, FIS1, PHGDH

Column: npp201338x1.xls-Supp_Table6-Unnamed_2
Caption: Click here for additional data file
Genes (27): CYB5R3, ATP5F1A, UBE2D1, PSMA1, CALB1, GPI, PSMD8, AKR1B1, COX7A2, STX8, PSMB6, NDUFB5, ATP6V1E1, AKR1A1, PGAM1, UBL4A, NDUFB2, UQCRFS1, PSMD9, UBB, UCHL1, ATP1B1, PSME1, SCO1, CYC1, PSMC6, NDUFS4

Column: npp201338x6.pdf-0-DG_Microarray
Caption: Click here for additional data file
Genes (10): ATP1B1, ATP5F1A, COX7A2, CYB5R3, AKR1A1, UQCRFS1, SCO1, ATP6V1E1, AKR1B1, CYC1

Column: npp201338x6.pdf-1-Unnamed_1
Caption: Click here for additional data file
Genes (15): NDUFB2, UBE2D1, UCHL1, PSMD8, NDUFB5, PSMB6, PSMC6, PSME1, UBL4A, PSMA1, PGAM1, UBB, NDUFS4, GPI, PSMD9

Column: npp201338x5.pdf-0-Unnamed_0
Caption: Click here for additional data file
Genes (23): STMN1, MYL6, ATP5F1D, CALB2, VDAC2, SNCB, ARPC5, PPP3CA, INPP1, NAPB, ATP6V1B2, ATP5ME, GPD1, UQCRFS1, UBB, COX5B, HSPE1, KLHL10, GFAP, HPCA, ATP6V1A, FIS1, ATP5PB

Column: npp201338x5.pdf-1-SEPT5
Caption: Click here for additional data file
Genes (24): NAPA, ACTR3, NIPSNAP2, DBF4, YWHAG, PCBP1, GSTM5, YWHAH, SPA17, GSTM1, MAPK1, RPLP0, GRIA2, HPRT1, ACO2, CAPZB, MED6, CORO1A, UCHL3, BDNF, STX18, DLD, GLOD4, GON4L

Column: npp201338x5.pdf-2-DLAT
Caption: Click here for additional data file
Genes (27): NDUFS1, PGAM1, CD40, FABP5, DOK7, CFL1, PITPNA, NR1I4, ETFA, HSPA8, HNRNPK, PRDX1, ALDOA, MDH1, PLG, NDUFA10, HNRNPH1, ALDH2, CS, UQCRB, SNTG2, HSPD1, NCS1, HSP90AB1, ATP5F1A, VDAC1, GSN

Column: npp201338x5.pdf-3-UCHL1
Caption: Click here for additional data file
Genes (13): PVALB, TXN, PSMB1, SH3BGRL, AK1, PSMB5, NDUFS8, PSMA6, AK3, PGK1, PEBP1, PIGQ, SEPTIN5
